Paper: PMC4546370
Source: Rummagene, which extracts columns of genes from supplementary tables. Genes are given as human symbols even where the study used another organism, and not in the table's order.

Column: pntd.0003995.s002.docx-0-Cytokine
Caption: significantly changed between pre-treatment and 6 weeks post-treatment; raw cytokine values are shown in **S1 Table**  Raw cytokine values following antigen stimulation in total and Treg depleted PBMC at pre- and post-treatment.(DOCX)  Click here for additional data file
Genes (5): IL5, IL17A, IL10, IL13, TNF
